Paper: PMC11167393
Gene lists read by software from the paper's tables and supplementary files (Rummagene). Names were converted to human gene symbols, whatever the organism studied; row order is not kept.

Column: main.nxml-Table_3-Downstream_regulators_of_HIF-1α
Genes (6): NTRK2 HMGB1 LDHA FSHR VEGFA ADAR
